Source: Rummagene, which extracts columns of genes from supplementary tables. Genes are given as human symbols even where the study used another organism, and not in the table's order.

Genes (8): BMI1, FGF2, GSK3B, IGF1R, KRAS, PIK3R1, SMAD2, SMAD4
Column: fendo-15-1380013.nxml-Table_4-Target_gene_symbol

Genes (12): BBC3, CCND1, CCND2, GSK3B, NKD1, SERPINE1, SMAD2, SMAD4, SNAI2, TGFB2, YAP1, YWHAG
Column: fendo-15-1380013.nxml-Table_5-Target_gene_symbol

Paper: PMC11289717
